Gene lists read by software from the paper's tables and supplementary files (Rummagene). Names were converted to human gene symbols, whatever the organism studied; row order is not kept.

Genes (5): IL4, IL10, IL6, EGF, VEGFA
Column: 12967_2016_Article_1110.nxml--Cytokine
Caption: harbored significantly higher concentrations of TNF-α (5.7 vs. 0.7 pg/ml, P < 0.001), IL-6 (**2**)  Cytokine levels (pg/ml) in sera from patients with severe sepsis (day four) and healthy seraEGFTNF-αIL-6VEGFIL-10IL-4bFGF

Paper: PMC5237124
